Paper: PMC10983671 (part 2 of 2)
Gene lists read by software from the paper's tables and supplementary files (Rummagene). Names were converted to human gene symbols, whatever the organism studied; row order is not kept.

Column: 13044_2024_193_MOESM4_ESM.xlsx-Energy_metabolism-Supplementary_Table_1_Detailed_gene_list_of_energy_metabolism
Genes (587): AAAS AADAC ABCC5 ABHD10 ABHD14B ABO ACAA2 ACAD10 ACAD11 ACADL ACADM ACADS ACADVL ACAN ACBD6 ACBD7 ACO2 ACOT1 ACOT11 ACOT12 ACOT13 ACOT2 ACOT7 ACOT9 ACSF2 ACSM1 ACSM2A ACSM2B ACSM3 ACSM4 ACSM5 ACSM6 ACSS1 ACSS2 ACY1 ACY3 ADH1A ADH1B ADH1C ADH4 ADH5 ADH6 ADH7 ADHFE1 ADPGK AGL AGRN AHCY AHR AIP AKR1A1 AKR1B1 AKR7A2 AKR7A3 AKR7L ALDH1A1 ALDH1B1 ALDH2 ALDH3A1 ALDOA ALDOB ALDOC AOC1 AOC2 AOC3 ARNT ARNT2 ARSB AS3MT B3GALT1 B3GALT2 B3GALT4 B3GALT5 B3GALT6 B3GAT1 B3GAT2 B3GAT3 B3GNT2 B3GNT3 B3GNT4 B3GNT7 B4GALNT2 B4GALT1 B4GALT2 B4GALT3 B4GALT4 B4GALT5 B4GALT6 B4GALT7 B4GAT1 BCAN BGN BPGM BPHL BPNT1 BPNT2 BSG CALM1 CBR3 CD44 CEMIP CES1 CES2 CES3 CHAC1 CHAC2 CHP1 CHPF CHPF2 CHST1 CHST11 CHST12 CHST13 CHST14 CHST15 CHST2 CHST3 CHST5 CHST6 CHST7 CHST9 CHSY1 CHSY3 CMBL CNDP2 COMT CRYL1 CS CSGALNACT1 CSGALNACT2 CSPG4 CSPG5 CYB5B CYB5R3 CYP11A1 CYP11B1 CYP11B2 CYP19A1 CYP1A1 CYP1A2 CYP1B1 CYP21A2 CYP24A1 CYP26A1 CYP26B1 CYP26C1 CYP27A1 CYP27B1 CYP2A13 CYP2A6 CYP2A7 CYP2B6 CYP2C18 CYP2C19 CYP2C8 CYP2C9 CYP2D6 CYP2E1 CYP2F1 CYP2J2 CYP2R1 CYP2S1 CYP2U1 CYP2W1 CYP39A1 CYP3A4 CYP3A43 CYP3A5 CYP3A7 CYP46A1 CYP4A11 CYP4A22 CYP4B1 CYP4F11 CYP4F12 CYP4F2 CYP4F22 CYP4F3 CYP4F8 CYP4V2 CYP51A1 CYP7A1 CYP7B1 CYP8B1 D2HGDH DBI DCN DCXR DECR1 DERA DLAT DLD DLST DPEP1 DPEP2 DPEP3 DSE DSEL ECHS1 ECI1 ENO1 ENO2 ENO3 EPHX1 EPM2A ESD EXT1 EXT2 FAHD1 FBP1 FBP2 FDX1 FDX2 FDXR FH FMO1 FMO2 FMO3 FMOD FUT1 FUT2 FUT3 FUT4 FUT5 FUT6 FUT7 FUT9 G6PC1 G6PC2 G6PC3 G6PD GAA GALE GALK1 GALT GAPDH GAPDHS GBE1 GCK GCKR GCLC GCLM GGCT GGT1 GGT5 GGT6 GGT7 GLB1 GLB1L GLCE GLO1 GLYAT GLYATL1 GLYATL2 GLYATL3 GLYCTK GNPDA1 GNPDA2 GNS GOT1 GOT2 GPC1 GPC2 GPC3 GPC4 GPC5 GPC6 GPI GSS GSTA1 GSTA2 GSTA3 GSTA4 GSTA5 GSTK1 GSTM1 GSTM2 GSTM3 GSTM4 GSTM5 GSTO1 GSTO2 GSTP1 GSTT2 GSTT2B GSTZ1 GUSB GYG1 GYG2 GYS1 GYS2 HADH HADHA HADHB HAGH HAS1 HAS2 HAS3 HEMK2 HEXA HEXB HK1 HK2 HK3 HMMR HPGDS HPSE HPSE2 HS2ST1 HS3ST1 HS3ST2 HS3ST3A1 HS3ST3B1 HS3ST4 HS3ST5 HS3ST6 HS6ST1 HS6ST2 HS6ST3 HSP90AB1 HSPG2 HYAL1 HYAL2 HYAL3 IDH2 IDH3A IDH3B IDH3G IDS IDUA KERA KHK L2HGDH LALBA LDHA LDHAL6A LDHAL6B LDHB LDHC LUM LYVE1 MAN2B1 MAN2B2 MAN2C1 MANBA MAOA MAOB MAT1A MAT2A MAT2B MCAT MCEE MDH1 MDH2 ME1 ME2 ME3 MECR MGST1 MGST2 MGST3 MMAA MMUT MPC1 MPC2 MTR MTRR NAGLU NAT1 NAT2 NCAN NCOA1 NCOA2 NDC1 NDST1 NDST2 NDST3 NDST4 NDUFAB1 NHLRC1 NNMT NNT NQO2 NR1H4 NUP107 NUP133 NUP153 NUP155 NUP160 NUP188 NUP205 NUP210 NUP214 NUP35 NUP37 NUP43 NUP50 NUP54 NUP58 NUP62 NUP85 NUP88 NUP93 NUP98 OGDH OGN OMD OPLAH PAOX PAPSS1 PAPSS2 PC PCCA PCCB PCK1 PCK2 PCTP PDHA1 PDHA2 PDHB PDHX PDK1 PDK2 PDK3 PDK4 PDP1 PDP2 PDPR PFKFB1 PFKFB2 PFKFB3 PFKFB4 PFKL PFKM PFKP PGAM1 PGAM2 PGD PGK1 PGK2 PGLS PGM1 PGM2 PGM2L1 PGP PHKA1 PHKA2 PHKB PHKG1 PHKG2 PKLR PKM PODXL2 POFUT3 POFUT4 POM121 POM121C POMC POR PPARD PPP1R3C PPP2CA PPP2CB PPP2R1A PPP2R1B PPP2R5D PRELP PRKACA PRKACB PRKACG PRPS1 PRPS1L1 PRPS2 PTGES3 PTGIS PTGS1 PYGB PYGL PYGM RAE1 RANBP2 RBKS RHCE RHD RPE RPEL1 RPIA RPS27A RXRA SDC1 SDC2 SDC3 SDC4 SDHA SDHB SDHC SDHD SEC13 SEH1L SGSH SHPK SLC16A1 SLC16A3 SLC16A8 SLC25A1 SLC25A10 SLC25A11 SLC25A12 SLC25A13 SLC26A1 SLC26A2 SLC2A1 SLC35B2 SLC35B3 SLC35D1 SLC35D2 SLC37A1 SLC37A2 SLC37A4 SLC9A1 SMOX SORD ST3GAL1 ST3GAL2 ST3GAL3 ST3GAL4 ST3GAL6 ST6GALNAC6 STAB2 SUCLA2 SUCLG1 SUCLG2 SULT1A1 SULT1A2 SULT1A3 SULT1A4 SULT1B1 SULT1C2 SULT1C4 SULT1E1 SULT2A1 SULT2B1 SULT4A1 SULT6B1 TALDO1 TBXAS1 THEM4 THEM5 TKFC TKT TPI1 TPMT TPR TPST1 TPST2 TRMT112 UBA52 UBB UBC UGDH UGP2 UGT1A1 UGT1A10 UGT1A3 UGT1A4 UGT1A5 UGT1A6 UGT1A7 UGT1A8 UGT1A9 UGT2A1 UGT2A3 UGT2B10 UGT2B11 UGT2B15 UGT2B17 UGT2B28 UGT2B4 UGT2B7 UGT3A1 UGT3A2 UST VCAN VDAC1 XYLB XYLT1 XYLT2

Column: 13044_2024_193_MOESM4_ESM.xlsx-Hypoxia-Supplementary_Table_1_Detailed_gene_list_of_hypoxia
Genes (75): AJUBA ARNT CA9 CITED2 CREBBP CUL2 EGLN1 EGLN2 EGLN3 ELOB ELOC EP300 EPAS1 EPO HIF1A HIF1AN HIF3A HIGD1A LIMD1 PSMA1 PSMA2 PSMA3 PSMA4 PSMA5 PSMA6 PSMA7 PSMA8 PSMB1 PSMB10 PSMB11 PSMB2 PSMB3 PSMB4 PSMB5 PSMB6 PSMB7 PSMB8 PSMB9 PSMC1 PSMC2 PSMC3 PSMC4 PSMC5 PSMC6 PSMD1 PSMD10 PSMD11 PSMD12 PSMD13 PSMD14 PSMD2 PSMD3 PSMD4 PSMD5 PSMD6 PSMD7 PSMD8 PSMD9 PSME1 PSME2 PSME3 PSME4 PSMF1 RBX1 RPS27A SEM1 UBA52 UBB UBC UBE2D1 UBE2D2 UBE2D3 VEGFA VHL WTIP

Column: 13044_2024_193_MOESM4_ESM.xlsx-Ferroptosis-Supplementary_Table_1_Detailed_gene_list_of_ferroptosis
Genes (24): ACSL4 ALOX15 ATP5MC3 CARS1 CDKN1A CISD1 CS DPP4 EMC2 FANCD2 FDFT1 GLS2 GPX4 HSPA5 HSPB1 LPCAT3 MT1G NCOA4 NFE2L2 RPL8 SAT1 SLC1A5 SLC7A11 TFRC

Column: 13044_2024_193_MOESM4_ESM.xlsx-Lipid_metabolism-Supplementary_Table_1_Detailed_gene_list_of_lipid_metabolism
Genes (750): AACS ABCA1 ABCB11 ABCB4 ABCC1 ABCC3 ABCD1 ABHD3 ABHD4 ABHD5 ACAA1 ACAA2 ACACA ACACB ACAD10 ACAD11 ACADL ACADM ACADS ACADVL ACAT1 ACAT2 ACBD4 ACBD5 ACBD6 ACBD7 ACER1 ACER2 ACER3 ACHE ACLY ACOT1 ACOT11 ACOT12 ACOT13 ACOT2 ACOT4 ACOT6 ACOT7 ACOT8 ACOT9 ACOX1 ACOX2 ACOX3 ACOXL ACP6 ACSBG1 ACSBG2 ACSF2 ACSF3 ACSL1 ACSL3 ACSL4 ACSL5 ACSL6 ACSM3 ACSM6 ACSS3 ADIPOQ ADIRF ADPRM AGK AGMO AGPAT1 AGPAT2 AGPAT3 AGPAT4 AGPAT5 AGPS AGT AHR AKR1B1 AKR1B15 AKR1C1 AKR1C2 AKR1C3 AKR1C4 AKR1D1 ALAS1 ALB ALDH3A2 ALDH3B1 ALDH3B2 ALOX12 ALOX12B ALOX15 ALOX15B ALOX5 ALOX5AP ALOXE3 ALPI AMACR ANGPTL4 ANKRD1 APOA1 APOA2 APOA5 ARF1 ARF3 ARNT ARNT2 ARSA ARSB ARSD ARSF ARSG ARSH ARSI ARSJ ARSK ARSL ARV1 ASAH1 ASAH2 AWAT1 AWAT2 B3GALNT1 B4GALNT1 BAAT BCHE BDH1 BDH2 BMAL1 BMX CARM1 CAV1 CBR1 CBR4 CCNC CCND3 CD36 CDIPT CDK19 CDK4 CDK8 CDS1 CDS2 CEBPA CEBPB CEBPD CEPT1 CERK CERS1 CERS2 CERS3 CERS4 CERS5 CERS6 CGA CH25H CHAT CHD9 CHKA CHKB CHPT1 CIDEA CIDEC CLOCK CPNE1 CPNE3 CPNE6 CPNE7 CPT1A CPT1B CPT2 CPTP CRAT CREBBP CRLS1 CROT CSNK1G2 CSNK2A1 CSNK2A2 CSNK2B CTSA CUBN CYP11A1 CYP11B1 CYP11B2 CYP17A1 CYP19A1 CYP1A1 CYP1A2 CYP1B1 CYP21A2 CYP24A1 CYP27A1 CYP27B1 CYP2C19 CYP2C8 CYP2C9 CYP2D6 CYP2E1 CYP2J2 CYP2R1 CYP2U1 CYP39A1 CYP3A4 CYP46A1 CYP4A11 CYP4A22 CYP4B1 CYP4F11 CYP4F2 CYP4F22 CYP4F3 CYP4F8 CYP51A1 CYP7A1 CYP7B1 CYP8B1 DBI DDHD1 DDHD2 DECR1 DECR2 DEGS1 DEGS2 DGAT1 DGAT2 DGAT2L6 DGKA DGKB DGKD DGKE DGKG DGKH DGKI DGKQ DGKZ DHCR24 DHCR7 DHRS7B DPEP1 DPEP2 DPEP3 EBF1 EBP ECHS1 ECI1 ECI2 EGR2 EHHADH ELOVL1 ELOVL2 ELOVL3 ELOVL4 ELOVL5 ELOVL6 ELOVL7 ENPP6 ENPP7 EP300 EPHX2 ESRRA ESYT1 ESYT2 ESYT3 ETNK1 ETNK2 ETNPPL FA2H FAAH FAAH2 FABP1 FABP12 FABP2 FABP3 FABP4 FABP5 FABP6 FABP7 FABP9 FADS1 FADS2 FAM120B FAR1 FAR2 FASN FDFT1 FDPS FDX1 FDXR FHL2 FIG4 FITM1 FITM2 G0S2 GALC GBA1 GBA2 GC GDE1 GDPD1 GDPD3 GDPD5 GGPS1 GGT1 GGT5 GK GK2 GLA GLB1 GLB1L GLIPR1 GLTP GM2A GNPAT GPAM GPAT2 GPCPD1 GPD1 GPD1L GPD2 GPS2 GPX1 GPX2 GPX4 GRHL1 GSTM4 HACL1 HADH HADHA HADHB HAO2 HDAC3 HELZ2 HEXA HEXB HILPDA HMGCL HMGCLL1 HMGCR HMGCS1 HMGCS2 HPGD HPGDS HSD11B1 HSD11B2 HSD17B1 HSD17B11 HSD17B12 HSD17B13 HSD17B14 HSD17B2 HSD17B3 HSD17B4 HSD17B7 HSD17B8 HSD3B1 HSD3B2 HSD3B7 HTD2 IDI1 IDI2 INPP4A INPP4B INPP5D INPP5E INPP5F INPP5J INPP5K INPPL1 INSIG1 INSIG2 JMJD7-PLA2G4B KDSR KLF4 KLF5 KPNB1 LBR LCAT LCLAT1 LEP LGMN LHB LIPE LIPH LIPI LPCAT1 LPCAT2 LPCAT3 LPCAT4 LPGAT1 LPIN1 LPIN2 LPIN3 LPL LRP2 LSS LTA4H LTC4S LYPLA1 LYPLA2 MAPKAPK2 MBOAT1 MBOAT2 MBOAT7 MBTPS1 MBTPS2 MCAT MCEE ME1 MECR MED1 MED10 MED11 MED12 MED13 MED13L MED14 MED15 MED16 MED17 MED18 MED19 MED20 MED21 MED22 MED23 MED24 MED25 MED26 MED27 MED28 MED29 MED30 MED31 MED4 MED6 MED7 MED8 MED9 MFSD2A MGLL MID1IP1 MLYCD MMAA MOGAT1 MOGAT2 MOGAT3 MORC2 MSMO1 MTF1 MTM1 MTMR1 MTMR10 MTMR12 MTMR14 MTMR2 MTMR3 MTMR4 MTMR6 MTMR7 MTMR8 MTMR9 MVD MVK NCOA1 NCOA2 NCOA3 NCOA6 NCOR1 NCOR2 NDUFAB1 NEU1 NEU2 NEU3 NEU4 NFKB1 NFYA NFYB NFYC NPAS2 NR1D1 NR1H2 NR1H3 NR1H4 NR2F2 NRF1 NSDHL NUDT19 OCRL OLAH ORMDL1 ORMDL2 ORMDL3 OSBP OSBPL10 OSBPL1A OSBPL2 OSBPL3 OSBPL5 OSBPL6 OSBPL7 OSBPL8 OSBPL9 OXCT1 OXCT2 PCCA PCCB PCK1 PCTP PCYT1A PCYT1B PCYT2 PECR PEMT PEX11A PGS1 PHOSPHO1 PHYH PI4K2A PI4K2B PI4KA PI4KB PIAS4 PIK3C2A PIK3C2B PIK3C2G PIK3C3 PIK3CA PIK3CB PIK3CD PIK3CG PIK3R1 PIK3R2 PIK3R3 PIK3R4 PIK3R5 PIK3R6 PIKFYVE PIP4K2A PIP4K2B PIP4K2C PIP5K1A PIP5K1B PIP5K1C PISD PITPNB PITPNM1 PITPNM2 PITPNM3 PLA1A PLA2G10 PLA2G12A PLA2G12B PLA2G15 PLA2G1B PLA2G2A PLA2G2C PLA2G2D PLA2G2E PLA2G2F PLA2G3 PLA2G4A PLA2G4B PLA2G4C PLA2G4D PLA2G4E PLA2G4F PLA2G5 PLA2G6 PLA2R1 PLB1 PLBD1 PLD1 PLD2 PLD3 PLD4 PLD6 PLEKHA1 PLEKHA2 PLEKHA3 PLEKHA4 PLEKHA5 PLEKHA6 PLEKHA8 PLIN1 PLIN2 PLIN3 PMVK PNPLA2 PNPLA3 PNPLA4 PNPLA5 PNPLA6 PNPLA7 PNPLA8 POMC PON1 PON2 PON3 PPARA PPARD PPARG PPARGC1A PPARGC1B PPM1L PPP1CA PPP1CB PPP1CC PPT1 PPT2 PRKAA2 PRKAB2 PRKACA PRKACB PRKACG PRKAG2 PRKD1 PRKD2 PRKD3 PSAP PTDSS1 PTDSS2 PTEN PTGDS PTGES PTGES2 PTGES3 PTGIS PTGR1 PTGR2 PTGS1 PTGS2 PTPMT1 PTPN13 RAB14 RAB4A RAB5A RAN RELA RGL1 RORA RUFY1 RXRA RXRB SACM1L SAMD8 SAR1B SBF1 SBF2 SC5D SCAP SCD SCD5 SCP2 SEC23A SEC24A SEC24B SEC24C SEC24D SGMS1 SGMS2 SGPL1 SGPP1 SGPP2 SIN3A SIN3B SLC10A1 SLC10A2 SLC22A5 SLC25A1 SLC25A17 SLC25A20 SLC27A1 SLC27A2 SLC27A3 SLC27A5 SLC2A4 SLC44A1 SLC44A2 SLC44A3 SLC44A4 SLC44A5 SLCO1A2 SLCO1B1 SLCO1B3 SMARCD3 SMPD1 SMPD2 SMPD3 SMPD4 SP1 SPHK1 SPHK2 SPTLC1 SPTLC2 SPTLC3 SPTSSA SPTSSB SQLE SRD5A1 SRD5A2 SRD5A3 SREBF1 SREBF2 STAR STARD10 STARD3 STARD3NL STARD4 STARD5 STARD6 STARD7 STS SULT2A1 SUMF1 SUMF2 SUMO2 SYNJ1 SYNJ2 TBL1X TBL1XR1 TBXAS1 TECR TECRL TGFB1 TGS1 THEM4 THEM5 THRAP3 THRSP TIAM2 TIPE1 TIPE2 TIPE3 TM7SF2 TMEM86B TNF TNFAIP8 TNFRSF21 TPTE TPTE2 TRIB3 TSPO TXNRD1 UBE2I UGCG UGT1A9 UGT8 VAC14 VAPA VAPB VDR WNT1 WNT10B ZNF467 ZNF638
